Paper: PMC12254376 (part 1 of 2)
Source: Rummagene, which extracts columns of genes from supplementary tables. Genes are given as human symbols even where the study used another organism, and not in the table's order.

Column: 44321_2025_251_MOESM5_ESM.xlsx-Leading_edge_GSEA-GSEA_Leading_Edge_from_dataset
Genes (202): AASDH, ADAMTS10, ADAMTS16, ADAMTS19, ADAMTS6, ADGRV1, AGO4, AJUBA, AKAP8L, ALPK1, ALPK3, ALS2CL, ANKRD13B, ARHGAP27, ARHGAP39, ARHGDIG, ARRDC2, ATOSA, BCL7A, CACNB1, CAMTA1, CAPRIN2, CARMIL3, CBX7, CCDC137, CCDC157, CCDC39, CCNL1, CDK10, CECR2, CFAP69, CHRDL1, CLASRP, CLK1, CLK2, CLK4, CLMN, CLN3, COL9A2, COQ8A, CRIPTO, CSF2RA, CXXC4, DENND6B, DHX33, DIMT1, DKKL1, DMD, DOCK6, DST, DTX3, DTX4, EDN1, EIF4E1B, ESYT3, EYA4, EZH1, FAM185A, FAM193B, FCHSD1, FHL1, FNBP4, FOS, GADD45B, GDPD2, GEM, GGA3, GHR, GIGYF1, GJC3, GLS, GNL3, GPC2, GRB14, GRK4, ICA1L, IGDCC4, IL17RA, IVNS1ABP, KHNYN, KIF21A, KIF27, KLHL14, LENG8, LLGL2, LRRC45, MAGI1, MAPK8IP3, MDM4, MDN1, METAP1D, MIB2, MINK1, MITF, MKS1, MLXIPL, MMP11, MPP3, MSI1, MTURN, MTX3, MYCL, MYCN, MYF5, MYO5C, MYOM1, NEXN, NOG, NR0B1, NRBP2, NSUN5, NTNG1, NUDT13, NUPR1, NYAP1, OGT, OTOF, PABPN1, PARP6, PAXBP1, PCGF6, PCSK4, PDIA2, PDK4, PDZD2, PIK3CD, PIK3IP1, PLAGL1, PLEKHA7, PLEKHG2, PLPPR3, PNISR, PPM1E, PRDM5, PRKAB2, PRKCD, PROSER3, PRPF39, QTGAL, QTRT2, RAD52, RAI14, RAPGEF4, RAPGEFL1, RASA4, RASL10A, RCCD1, RGS11, RGS3, RHOBTB1, RIPOR3, RNASEL, RORC, SAFB2, SEC31B, SEMA4G, SGPP2, SH3BP2, SIRT3, SLC25A22, SLC25A27, SLC25A42, SLC4A11, SLC9B2, SMAD7, SNAPC4, SNED1, SRRM2, SSH3, STAC3, SYNE4, SYTL2, TAF1A, TAF1D, TBC1D10A, TCEA2, TCF7L2, TDRD5, TEAD1, TEAD3, TENT5A, TFAP4, TIMM9, TNIP2, TRAF5, TTLL3, TUB, TXNIP, UBXN11, ULK3, UNC13B, UNC13C, USP28, VILL, WHRN, WT1, ZCCHC7, ZFP36L2, ZFPM2, ZKSCAN7, ZSCAN18, ZSCAN26

Column: 44321_2025_251_MOESM5_ESM.xlsx-Leading_edge_GSEA-Unnamed_1
Genes (223): ACACA, ACAT2, ACO1, ACOT7, ADIPOR2, ADPRH, ADRA1D, AGPAT2, AIFM1, ALDH3B1, ALDH4A1, ALDOB, ANGPT1, APH1A, APLN, ARF1, ASAH2, ASTN1, ATP13A2, ATP1A3, ATP6V0C, ATP6V0E2, AVPI1, BRINP2, BSG, BTD, C1QTNF6, CADM3, CALM1, CALR, CASK, CCDC126, CCNI, CD151, CD34, CD81, CDH13, CDH15, CELA1, CEMIP, CHST11, CHST15, CITED2, CLSTN3, CNIH1, CNPY4, CNTN2, CNTN3, COL8A1, COX4I2, COXFA4L2, CRELD1, CSRP2, CST8, CTSB, CYB5B, CYYR1, DBI, DHCR24, DNAJB11, EBP, ECM1, EDEM3, ELOVL6, EMC7, ENO1, ENPP6, EPHB2, ERI3, ERLEC1, EXT1, FADS3, FAM167B, FAM234A, FDFT1, FETUB, FMNL3, FUT8, GABRB3, GALE, GALNT10, GDF11, GHITM, GINM1, GLA, GM2A, GOLM1, GOLT1B, GPAM, GPC1, GSG1L, GSTM2, HMGCR, HMGCS1, HS3ST1, HSD17B12, HSD3B1, HSPA13, IDH1, IDI1, IGSF11, IGSF3, INHA, ISLR2, ITFG1, ITGB3, ITM2C, KDELR1, KYAT3, LAMA4, LAMP1, LDLR, LGMN, LIPG, LOXL1, LRPAP1, LRRN1, LSS, LTBP1, MANF, ME1, MEGF10, MESD, MFAP3, MGARP, MLEC, MMP15, MRAP, MTHFD2, MVD, MVK, NAGLU, NEK6, NET1, NPC2, NRCAM, NSDHL, OGDH, OLFM1, P4HA1, PAPPA, PAQR7, PDE3B, PDE4B, PGAM1, PGK1, PIK3C2G, PKM, PLIN4, PRKCA, PRLR, PRRT4, PRSS35, PTGDS, PVR, RAB10, RCN3, REEP5, REM1, RNF121, RNF128, ROBO1, RTN3, S100A10, S100A6, SAR1A, SAR1B, SCAP, SCARB1, SCPEP1, SDF2L1, SDF4, SEC62, SEL1L, SELENOM, SEMA3D, SERPINH1, SFRP4, SHISA6, SLC31A1, SLC39A11, SLC7A8, SLITRK6, SMOC1, SMPD1, SPG7, SQLE, SREBF2, SSR1, ST3GAL1, STARD4, SURF4, SYT11, TALDO1, TBXA2R, TECR, TENM3, TGFBI, TIMP1, TMBIM6, TMEFF2, TMEM135, TMEM14C, TMEM221, TMEM41B, TMEM45A, TMEM86A, TMEM97, TMPRSS6, TMX1, TNFRSF9, TPI1, TSPAN11, TSPAN15, TSPAN31, TSPO, TTYH2, VCL, VIM, WFS1, WNT4, XPNPEP2, XXYLT1

Column: 44321_2025_251_MOESM5_ESM.xlsx-Leading_edge_GSEA-Unnamed_2
Genes (188): ABLIM1, ACE, ACOT6, ADAMTS16, ADAMTS19, ADAMTS2, AGO4, AHNAK, AJUBA, AKAP8L, ALPK1, ANKRD13B, APOA4, ARHGAP27, ARHGAP39, ARHGDIG, ARHGEF6, ARRDC2, ARX, ATOH8, BCL6, BDH2, BMP2, CACNB1, CAMK2N1, CAMSAP3, CAMTA1, CAPRIN2, CARMIL3, CBX7, CCDC157, CCDC39, CDC42EP3, CECR2, CFAP69, CLK2, CLN3, COL4A6, COL9A2, COQ8A, CPA2, CRYL1, CSDC2, CSF2RA, CXXC4, CXXC5, CYP2S1, DDAH1, DENND6B, DERL3, DKKL1, DMD, DOC2B, DTX4, EDN1, ESYT3, EYA4, EZH1, FAM110C, FCHSD1, FGD3, FHDC1, FHL1, FILIP1L, FOS, GADD45A, GADD45B, GDPD2, GEM, GHR, GIGYF1, GMPR, GRB14, ICA1L, IGDCC4, IL17RA, IRS2, ISYNA1, IVNS1ABP, KCNK2, KCTD15, KHNYN, KRT20, LENG8, LLGL2, LMO7, LRP3, LRRC45, LRRK1, MAML2, METAP1D, MKS1, MLF1, MMP11, MTURN, MYBPC3, MYC, MYCL, MYCN, MYF5, MYH6, NAB2, NEFH, NEXN, NKD1, NLRP10, NOG, NR0B1, NRBP2, NTN4, NTNG1, NUDT13, NUPR1, OGT, OSBPL5, P3H2, PAK6, PARP6, PCSK4, PDIA2, PID1, PIK3CD, PIK3IP1, PLCE1, PLEKHG2, PLPPR3, PPFIBP2, PRDM5, PRKAR1B, PRKCD, PRKD1, PROSER3, PWWP2B, PYGB, PYGO1, RAD52, RAI2, RAPGEF4, RARG, RASA4, RASL10A, RASL11A, RGS11, RGS3, RIPOR3, RNASEL, RORC, SEC31B, SEL1L3, SEMA3E, SEMA4G, SESN1, SGPP2, SH3BP2, SH3BP4, SIRT3, SLC25A22, SLC25A27, SLC25A42, SLC40A1, SLC4A11, SLC9B2, SMAD7, SMTNL2, SNAPC4, SNED1, SSH3, STRA6, SYTL2, TBC1D4, TBC1D9, TCEA2, TCF7L2, TDRD5, TEAD3, TENT5A, TFAP4, TGFB1I1, TNIP2, TRAF5, TXNIP, UBXN11, USP28, VILL, WT1, ZFP36L2, ZFPM2, ZSCAN18

Column: 44321_2025_251_MOESM5_ESM.xlsx-Leading_edge_GSEA-Unnamed_3
Genes (222): ABCC2, ACACA, ACAT2, ACOT7, ACSL4, ADAMTS1, ADIPOR2, ADRA1D, ALDH4A1, ALDOB, ANGPT1, APLN, APOL6, ARF1, ASIC4, ATP10A, ATP1A3, ATP6V0C, AVPI1, BACE2, BMP3, BRINP2, C1QTNF6, CADM3, CALR, CASK, CCDC126, CD81, CDC50A, CDH13, CDH15, CEMIP, CEMIP2, CHPT1, CHST11, CITED2, CLDN18, CLDND1, CNIH1, CNTN3, COL8A1, CPOX, CSRP2, CYB5B, CYP19A1, CYYR1, DBI, DCBLD2, DGAT2, DHCR24, DMBT1, DNAJB11, DOCK5, DSC2, ELOVL6, EMC7, EPHB2, FADS1, FADS3, FAM167B, FBXL22, FDFT1, FKBP14, FLVCR2, FMNL2, FMNL3, FRMD5, FSHR, FUT8, GABRA1, GABRB2, GABRB3, GALE, GALNT10, GALNT7, GDF11, GDNF, GGH, GHITM, GJA1, GLA, GLDN, GOLM1, GOLT1B, GPAM, GPR179, GSTM2, HAO2, HMGCR, HMGCS1, HS3ST1, HSD17B12, HSD17B7, HSPA13, IDI1, IGSF11, IGSF3, INHA, INHBB, INSIG1, ISLR2, ITFG1, ITGB3, JAKMIP3, KYAT3, LDLR, LHCGR, LIPG, LRRC58, LRRN1, LSS, LTBP1, LYPD6, MANF, ME1, MEGF9, MFAP3L, MGARP, MMEL1, MRAP, MSMO1, MTHFD2, MVK, NAGLU, NDFIP2, NET1, NSDHL, OGDH, OSTM1, P4HA1, P4HA2, PAPPA, PAQR8, PCDH8, PDE3B, PDE4B, PDLIM2, PGAM1, PIGA, PLA2G4A, PLBD1, PLIN4, PLIN5, PLP1, POPDC1, PRKAR2B, PRKCA, PRLR, PRSS35, PTGDS, PVR, RAB27A, REEP3, REM1, RNF121, RNF128, ROBO1, RUNX2, S100A10, S100A6, SCAP, SCARB1, SDF2L1, SEC62, SEL1L, SEMA3D, SEMA7A, SFRP4, SHISA6, SLC12A7, SLC12A8, SLC16A3, SLC25A30, SLC26A2, SLC30A1, SLC39A11, SLC7A8, SMOC1, SMPD1, SOAT1, SPG7, SQLE, SREBF1, SREBF2, SSR1, SSR3, ST8SIA1, STARD4, SURF4, SUSD3, TALDO1, TBXA2R, TCAF1, TECR, TENM3, TM7SF2, TM9SF3, TMEFF2, TMEM135, TMEM14C, TMEM45A, TMEM68, TMEM86A, TMPRSS6, TMTC3, TMX1, TNFRSF9, TNXB, TOM1L1, TRIB2, TSPAN11, TSPAN15, TSPAN31, TTC13, UGCG, ULBP1, USP3, VCAN, VCL, WAPL, XPNPEP2, ZPLD1

Column: 44321_2025_251_MOESM5_ESM.xlsx-Leading_edge_GSEA-Unnamed_16
Genes (116): ADAMTS16, ADAMTS19, AGO4, AJUBA, AKAP8L, ALPK1, ANKRD13B, ARHGAP27, ARHGAP39, ARHGDIG, ARRDC2, CACNB1, CAMTA1, CAPRIN2, CARMIL3, CBX7, CCDC157, CCDC39, CECR2, CFAP69, CLK2, CLN3, COL9A2, COQ8A, CSF2RA, CXXC4, DENND6B, DKKL1, DMD, DTX4, EDN1, ESYT3, EYA4, EZH1, FCHSD1, FHL1, FOS, GADD45B, GDPD2, GEM, GHR, GIGYF1, GRB14, ICA1L, IGDCC4, IL17RA, IVNS1ABP, KHNYN, LENG8, LLGL2, LRRC45, METAP1D, MKS1, MMP11, MTURN, MYCL, MYCN, MYF5, NEXN, NOG, NR0B1, NRBP2, NTNG1, NUDT13, NUPR1, OGT, PARP6, PCSK4, PDIA2, PIK3CD, PIK3IP1, PLEKHG2, PLPPR3, PRDM5, PRKCD, PROSER3, RAD52, RAPGEF4, RASA4, RASL10A, RGS11, RGS3, RIPOR3, RNASEL, RORC, SEC31B, SEMA4G, SGPP2, SH3BP2, SIRT3, SLC25A22, SLC25A27, SLC25A42, SLC4A11, SLC9B2, SMAD7, SNAPC4, SNED1, SSH3, SYTL2, TCEA2, TCF7L2, TDRD5, TEAD3, TENT5A, TFAP4, TNIP2, TRAF5, TXNIP, UBXN11, USP28, VILL, WT1, ZFP36L2, ZFPM2, ZSCAN18

Column: 44321_2025_251_MOESM5_ESM.xlsx-Leading_edge_GSEA-Unnamed_17
Genes (132): ACACA, ACAT2, ACOT7, ADIPOR2, ADRA1D, ALDH4A1, ALDOB, ANGPT1, APLN, ARF1, ATP1A3, ATP6V0C, AVPI1, BRINP2, C1QTNF6, CADM3, CALR, CASK, CCDC126, CD81, CDH13, CDH15, CEMIP, CHST11, CITED2, CNIH1, CNTN3, COL8A1, CSRP2, CYB5B, CYYR1, DBI, DHCR24, DNAJB11, ELOVL6, EMC7, EPHB2, FADS3, FAM167B, FDFT1, FMNL3, FUT8, GABRB3, GALE, GALNT10, GDF11, GHITM, GLA, GOLM1, GOLT1B, GPAM, GSTM2, HMGCR, HMGCS1, HS3ST1, HSD17B12, HSPA13, IDI1, IGSF11, IGSF3, INHA, ISLR2, ITFG1, ITGB3, KYAT3, LDLR, LIPG, LRRN1, LSS, LTBP1, MANF, ME1, MGARP, MRAP, MTHFD2, MVK, NAGLU, NET1, NSDHL, OGDH, P4HA1, PAPPA, PDE3B, PDE4B, PGAM1, PLIN4, PRKCA, PRLR, PRSS35, PTGDS, PVR, REM1, RNF121, RNF128, ROBO1, S100A10, S100A6, SCAP, SCARB1, SDF2L1, SEC62, SEL1L, SEMA3D, SFRP4, SHISA6, SLC39A11, SLC7A8, SMOC1, SMPD1, SPG7, SQLE, SREBF2, SSR1, STARD4, SURF4, TALDO1, TBXA2R, TECR, TENM3, TMEFF2, TMEM135, TMEM14C, TMEM45A, TMEM86A, TMPRSS6, TMX1, TNFRSF9, TSPAN11, TSPAN15, TSPAN31, VCL, XPNPEP2

Column: 44321_2025_251_MOESM7_ESM.xlsx-CumulusGranulosaDKOvsCW-Mouse_Cumulus
Genes (29): A2M, ACVRL1, CD36, CD44, CSF2, CSF3R, CXCL11, EBI3, FAS, HMOX1, IL13RA1, IL15RA, IL18R1, IL1B, IL2RA, IL2RG, IL4R, IL6ST, IRF1, ITGB3, LEPR, MAP3K8, OSMR, PIK3R5, PIM1, SOCS3, TNF, TNFRSF1B, TNFRSF21

Column: 44321_2025_251_MOESM7_ESM.xlsx-CumulusGranulosaDKOvsCW-Unnamed_1
Genes (92): ABCA1, ACVR1B, ADGRE1, ADORA2B, AQP9, BDKRB1, BEST1, C5AR1, CALCRL, CCL5, CCRL2, CD40, CD82, CMKLR1, CSF1, CSF3R, CXCL11, CXCR6, CYBB, DCBLD2, EBI3, EDN1, EIF2AK2, EREG, FPR1, FZD5, GABBR1, GP1BA, HIF1A, HPN, ICAM1, IFITM1, IL10, IL10RA, IL15, IL15RA, IL18, IL18R1, IL18RAP, IL1B, IL2RB, IL4R, IL6, IL7R, IRF1, IRF7, ITGB3, KCNJ2, KIF1B, LCK, LCP2, LTA, LYN, MEFV, NAMPT, NFKB1, NLRP3, NOD2, OSMR, P2RX4, P2RY2, PDE4B, PIK3R5, PROK2, PTAFR, PTGER4, PTGIR, PVR, RASGRP1, RGS1, RGS16, RHOG, RNF144B, RTP4, SCN1B, SELL, SEMA4D, SLAMF1, SLC11A2, SLC28A2, SLC31A2, SLC4A4, SPHK1, STAB1, TACR1, TIMP1, TLR1, TLR2, TLR3, TNFRSF1B, TNFSF15, TNFSF9

Column: 44321_2025_251_MOESM7_ESM.xlsx-CumulusGranulosaDKOvsCW-Unnamed_2
Genes (81): B2M, BCL3, C2, CCL4, CCL5, CCR5, CD247, CD4, CD40, CD96, CFP, CSF1, CXCR3, DEGS1, EGFR, ELF4, EREG, F2, FAS, FGR, FLNA, GBP2, GCNT1, GZMA, GZMB, HCLS1, HDAC9, HIF1A, HLA-DMB, HLA-DOA, ICAM1, IGSF6, IL10, IL12A, IL15, IL16, IL18, IL18RAP, IL1B, IL27RA, IL2RA, IL2RB, IL2RG, IL4, IL4R, IL6, IRF7, ITGAL, ITGB2, ITK, KLRD1, LCK, LCP2, LTB, LY75, LYN, NCR1, NLRP3, NME1, NOS2, PRKCG, PSMB10, PTPN6, PTPRC, SIT1, SOCS5, SRGN, ST8SIA4, STAB1, STAT4, TAP1, THY1, TIMP1, TLR1, TLR2, TLR3, TLR6, TNF, TRAF2, TRAT1, WAS

Column: 44321_2025_251_MOESM7_ESM.xlsx-CumulusGranulosaDKOvsCW-Unnamed_3
Genes (74): AKAP10, ANXA5, APOA4, C2, C3, CASP1, CBLB, CCL5, CD36, COL4A2, CP, CR1, CR2, CTSB, CTSC, CTSD, CTSH, DGKG, DGKH, DOCK9, DPP4, DYRK2, EHD1, F2, F5, FCER1G, FN1, GATA3, GCA, GNG2, GNGT2, GP1BA, GZMA, GZMB, GZMK, IL6, IRF1, IRF7, ITGAM, ITIH1, KCNIP3, KLK1, LCK, LCP2, LGALS3, LIPA, LTF, LYN, MAFF, ME1, MMP12, MMP13, MMP8, PDP1, PIK3CG, PIK3R5, PIM1, PLA2G7, PLEK, PLG, PRDM4, PREP, RASGRP1, RHOG, S100A9, SERPINA1, SH2B3, SPOCK2, TIMP1, TMPRSS6, TNFAIP3, VCPIP1, WAS, ZFPM2

Column: 44321_2025_251_MOESM7_ESM.xlsx-CumulusGranulosaDKOvsCW-Unnamed_4
Genes (67): ACKR3, ADORA2B, AK4, AMPD3, ANXA2, CA12, CCN1, CCN2, CCN5, CHST3, CP, CXCR4, DTNA, DUSP1, EFNA1, EGFR, FBP1, FOSL2, GAPDH, GAPDHS, GCK, GCNT2, GPC1, HAS1, HK1, HK2, HMOX1, IDS, IL6, KDELR3, LARGE1, LDHA, MAFF, MAP3K1, NDRG1, NFIL3, NR3C1, P4HA2, PAM, PDK1, PFKFB3, PFKL, PFKP, PGAM2, PGK1, PGM1, PIM1, PKP1, PLIN2, PPARGC1A, PPFIA4, PPP1R3C, PRKCA, RBPJ, RORA, SDC4, SLC2A1, SLC2A5, STC1, STC2, TGFBI, TGM2, TMEM45A, TNFAIP3, TPI1, VLDLR, ZNF292

Column: 44321_2025_251_MOESM7_ESM.xlsx-CumulusGranulosaDKOvsCW-Unnamed_5
Genes (44): ABCC1, ADGRL2, ADORA2B, ANXA2, ATP2B4, ATRN, CCN1, CDON, CELF2, DDAH1, DLC1, DLG1, DUSP1, EFEMP1, ERBB2, FBLN5, GCNT1, IGFBP5, INPP4B, IRS1, ITGB3, KIT, LAMC1, LTBP1, MAP2K5, MAPK14, NFKB1, NOTCH2, NR3C1, PDGFRB, PIAS3, PIK3CD, PRDM2, PRKCA, PRKCE, PTGFR, PTPRM, RBPMS, RND3, SIPA1L1, SMAD3, SYNE1, VAV2, VLDLR

Column: 44321_2025_251_MOESM7_ESM.xlsx-CumulusGranulosaDKOvsCW-Unnamed_6
Genes (58): ABCA1, ACKR3, BCL2A1, BCL3, BIRC2, BMP2, CCN1, CD44, CD83, CLCF1, CSF1, CSF2, CXCL11, DUSP2, EFNA1, EHD1, ETS2, FJX1, FOSL2, ICAM1, ID2, IFIH1, IL15RA, IL18, IL1B, IL6ST, IL7R, IRF1, MAP3K8, MCL1, NAMPT, NFIL3, NFKB1, NFKB2, PDE4B, PFKFB3, PLAU, PLEK, PTGER4, RELB, RIGI, SAT1, SDC4, SLC2A6, SMAD3, SOCS3, SPHK1, SQSTM1, TANK, TAP1, TLR2, TNC, TNF, TNFAIP3, TNFAIP8, TNFSF9, TRAF1, ZBTB10

Column: 44321_2025_251_MOESM7_ESM.xlsx-CumulusGranulosaDKOvsCW-Unnamed_7
Genes (24): ACSL3, ADRM1, ANKH, B4GALT1, BMPR1B, CAMKK2, CCND3, DBI, ELL2, HPGD, ITGAV, KRT8, LMAN1, MAF, MAP7, PMEPA1, SCD, SPCS3, SRP19, TMEM50A, TSC22D1, UAP1, UBE2I, ZMIZ1

Column: 44321_2025_251_MOESM7_ESM.xlsx-CumulusGranulosaDKOvsCW-Unnamed_8
Genes (39): ABLIM1, ACTN3, AGL, AK1, APOD, BAG1, BIN1, CDKN1A, CHRNB1, CLU, COL15A1, COL3A1, COX7A1, EFS, FABP3, FGF2, FOXO4, FST, GABARAPL2, GJA5, GPX3, HDAC5, HRC, IGF1, LDB3, MEF2A, MYL11, MYOZ1, NQO1, OCEL1, PTGIS, SCD, SH2B1, SH3BGR, SPARC, SSPN, TCAP, TNNT1, TPD52L1

Column: 44321_2025_251_MOESM7_ESM.xlsx-CumulusGranulosaDKOvsTG-AMHb-Mouse_Cumulus
Genes (76): B2M, BCL3, CARTPT, CCL5, CCR1, CCR2, CCR5, CD1D, CD2, CD247, CD28, CD3G, CD4, CD74, CD79A, CD96, CFP, CRTAM, CSK, CTSS, CXCL13, DEGS1, EGFR, EIF3J, EREG, ETS1, FAS, FGR, FYB1, GLMN, GZMA, GZMB, HCLS1, HIF1A, HLA-DMA, HLA-DMB, HLA-DOA, ICAM1, IGSF6, IL10, IL12A, IL15, IL16, IL18, IL18RAP, IL1B, IL2RG, IL4, IL4R, IRF8, ITGB2, LCK, LCP2, LTB, LY75, LY86, LYN, MAP4K1, MMP9, NCF4, NME1, NOS2, PRKCB, PRKCG, PTPN6, PTPRC, SPI1, SRGN, ST8SIA4, STAB1, STAT4, TLR1, TLR2, TLR6, TRAT1, WAS

Column: 44321_2025_251_MOESM7_ESM.xlsx-CumulusGranulosaDKOvsTG-AMHb-Unnamed_1
Genes (24): A2M, BAK1, CCR1, CD36, CD38, CD44, CRLF2, CSF2, CSF2RB, CSF3R, CXCL13, EBI3, HMOX1, IL1B, IL2RG, IL4R, ITGB3, LTB, MAP3K8, PIK3R5, PIM1, SOCS3, TLR2, TNFRSF1B

Column: 44321_2025_251_MOESM7_ESM.xlsx-CumulusGranulosaDKOvsTG-AMHb-Unnamed_2
Genes (68): ADGRE1, ADORA2B, AQP9, ATP2B1, C3AR1, C5AR1, CCL5, CCR7, CD48, CD69, CMKLR1, CSF3R, CXCR6, CYBB, DCBLD2, EBI3, EMP3, EREG, F3, FPR1, GNA15, GPR183, HAS2, HIF1A, ICAM1, IL10, IL10RA, IL15, IL18, IL18RAP, IL1B, IL4R, IL7R, ITGB3, KCNA3, KLF6, LCK, LCP2, LTA, LYN, MEFV, MET, MSR1, MYC, NFKB1, NOD2, P2RX4, P2RY2, PCDH7, PDE4B, PIK3R5, PLAUR, PTAFR, PVR, RASGRP1, RGS1, RGS16, RHOG, SCARF1, SELL, SEMA4D, SLAMF1, SLC28A2, STAB1, TLR1, TLR2, TNFRSF1B, TNFSF9

Column: 44321_2025_251_MOESM7_ESM.xlsx-CumulusGranulosaDKOvsTG-AMHb-Unnamed_3
Genes (67): ABCA1, AREG, ATF3, ATP2B1, B4GALT5, BCL2A1, BCL3, BTG1, CCL4, CCL5, CCNL1, CD44, CD69, CD80, CSF2, DUSP1, DUSP2, EHD1, F3, FOSL1, FOSL2, GPR183, ICAM1, IL18, IL1B, IL23A, IL7R, KLF6, KYNU, MAP3K8, MCL1, MYC, NAMPT, NFIL3, NFKB1, NFKBIA, NINJ1, NR4A1, PDE4B, PFKFB3, PLAU, PLAUR, PLEK, PLK2, PTX3, RELB, RIPK2, RNF19B, SAT1, SDC4, SERPINB2, SERPINB8, SGK1, SLC2A6, SOCS3, STAT5A, TANK, TAP1, TLR2, TNC, TNFAIP3, TNFAIP8, TNFSF9, TRAF1, TUBB2A, ZBTB10, ZC3H12A

Column: 44321_2025_251_MOESM7_ESM.xlsx-CumulusGranulosaDKOvsTG-AMHb-Unnamed_4
Genes (56): ADAM9, ANXA5, C1QA, C1QC, CASP1, CBLB, CCL5, CD36, CFB, CR2, CTSC, CTSD, CTSH, CTSS, DOCK10, DYRK2, F3, F5, FCER1G, FDX1, FN1, FYN, GNG2, GNGT2, GPD2, GZMA, GZMB, ITGAM, ITIH1, KYNU, LCK, LCP2, LGALS3, LIPA, LRP1, LTA4H, LYN, MMP12, PCLO, PDP1, PHEX, PIK3R5, PIM1, PLA2G7, PLAUR, PLEK, PRCP, RASGRP1, RHOG, S100A9, SERPINB2, TNFAIP3, USP14, USP15, VCPIP1, WAS
